Gene lists read by software from the paper's tables and supplementary files (Rummagene). Names were converted to human gene symbols, whatever the organism studied; row order is not kept.

Genes (878): PRRX1 CHRNA5 SALL1 SLIT2 ZSWIM5 DYRK2 HTR1F CIMIP1 PBX1 TOX ARX ZMYND8 RGMB SLC39A10 SPATA31D1 GNG4 HCN1 NDFIP2 CLN5 MARS2 CSMD3 ADGRL3 MKRN2OS JAKMIP1 CGGBP1 SDR42E1 ENPP2 CDH12 DTWD2 FAT1 FZD1 SOX1 FAM151B IZUMO3 CST7 FBXO4 HLX XKR3 RNF112 SNRPE ZNF212 DNAH5 LRATD2 DLGAP3 PXDN KITLG GFRA4 PDE4B TMEM108 GTF2B MTFR1 CD86 SPOCK3 SWI5 EPHB3 CACNA1A PRL SYN2 POT1 KCNK9 COL23A1 HSP90AA1 FGF14 CDH11 ZWINT SETBP1 TTC5 DOK6 CHRM3 F2RL1 CA1 PNPLA7 SEMA3A PFKP EBF1 LRRC3B FBXO15 GRIK1 C19orf38 TECRL PLPPR4 UPF1 DLG2 GBE1 ROBO2 PEX19 RALYL SPMAP1 OSGIN1 PRKAG2 ZNF518A DPP6 OLA1 PITX2 PAIP2 HNF4G CXXC4 COXFA4 SNTG2 SGCD NAPG GABRG3 KEAP1 KIRREL3 NCAM1 HMGCS2 PTPRT FSCN2 OR11H4 GRIP1 PLXNA4 INSM1 GLI3 SLC12A4 SULF1 CARD18 KIZ REG3G RPRD2 STARD4 DCLK2 TMX3 CD36 RFC2 MC2R CNTN5 SLC6A15 OR8H2 CYTH1 LRRN3 DNER C16orf46 NPHS1 CEP112 MYRIP FRG1 BNC2 GPAM OR2L3 LCOR ARMH4 MBL2 MAP2K6 M1AP DPP10 NEDD1 CHD1L CCDC42 CACNG8 ZNF835 SNED1 RFC3 BCHE SFMBT2 XKR4 ZNF536 OR2T6 POU3F2 ZNF716 MTX3 RORA ANKRD55 ASH2L GRSF1 ANKRD30BL PARP8 CAVIN4 BACH2 BRINP1 MIOS PRR16 HMCN1 SGCG PRMT6 KIF26A DPP4 B3GAT2 NTM CALN1 FHIT ABLIM2 CYBRD1 PPFIA1 TPBG SH3RF3 DOLPP1 GRK4 SORCS3 TUBGCP2 AOAH KCNS3 POU4F1 LDB2 OLFM1 BLTP1 ZC3H8 PDZRN3 KCTD8 TNFSF4 BCKDHA MIS18A CDK14 SNTG1 SLCO5A1 TENM2 EIF2B5 FAM117B EYA4 CAMK4 PREX2 HAAO GARIN6 CLK4 HS3ST2 GBA3 RBMS3 ZCCHC14 ADAMTS16 CCSER2 TMC1 CLXN HBQ1 ABHD16A DHFR2 BPNT2 PLXDC2 ODF2L OR4D9 ANKRD30A DDX18 HS3ST4 HACE1 AEBP1 TXNRD2 RGS6 EVI5 MYT1L RIT2 CDK17 TMEM114 SPOCK1 CPXM1 STK31 IRAK1BP1 UNC5D ACTRT2 TRPS1 KHDRBS2 CFAP46 ADAMTS3 GXYLT1 SMIM29 DTHD1 PCDH10 SECTM1 PHACTR4 DGKB PRKD1 C8orf34 KCNF1 RFX7 LRRIQ1 HS3ST1 GALC FAM110C NMD3 ELOVL5 TRDN TTC34 STAT3 OR9K2 CCDC54 CLCA1 GPIHBP1 AKAIN1 VAV3 CALR3 GABRA5 TRPM3 STMN2 TRPA1 MFSD1 CLSTN2 DCC ACOX1 ANO5 ATXN2L IRX6 CNBD1 LRRC4C CYP2R1 EYA2 PRDM9 MAP1B ZNF385D CD300LB TFAP2C MFSD12 GABRA2 CRISPLD1 MMP16 GJB7 NLGN4X GPR141 SNX19 CLNK KLF8 FOXF2 EGFL7 TMEM182 PTPRN2 FSTL5 MMP17 RTP3 CNTN6 OR10G7 TARS1 MARCHF11 KCTD3 MAP1LC3C KRTAP21-1 CAV2 ATOH1 KCNH8 TFG DNAJB6 ARHGEF16 MDGA2 TBX22 ZNF169 ZFHX4 CHGB CDH10 NRG3 PLPP3 GRM5 ADCY1 NOM1 MC5R NOP10 CNTNAP2 TMPRSS11F FAM135B SOX11 DHRS12 CDH9 GPC5 CYTIP KCNJ6 CYREN C12orf42 TMC5 GRAMD1B SOX7 ANKS1B ADAMTS9 TMEM150C SPATA16 LRATD1 LIPI ZIC1 NR5A2 SLC25A3 PDCD6IP IL15 SYNDIG1 RELN GALNT17 SPAG6 DCLRE1A TFAP2D GALR1 PIK3C2G MEF2A PRKN SOST TAT RAP2B RHPN2 FTCDNL1 GLT1D1 MSRB1 ZBTB40 AUTS2 ZNF254 JCAD ZC2HC1A NFATC1 RANBP17 DCAF4L2 QKI TRIM42 CD1B ZBTB18 PDE1C RBFOX1 RAP1GAP2 KIF16B RPS6KA2 CAMTA1 TUSC3 GABRB1 CFAP410 OPCML PIEZO2 SOX9 RXFP1 KIT CPNE8 KRTAP19-8 JAKMIP3 CTNNA2 SIGLEC9 MT1A GABRG1 STXBP6 COL8A1 MAF SYT4 TMEM33 TACC1 KLHDC7A NEGR1 ISLR2 APAF1 SLC7A5 ETS1 NEFH ZNF521 IVNS1ABP LIF RSPO2 PCSK2 ITGB2 NDNF SLC28A3 HTR1B TBC1D22A SFPQ INTU MRGBP LAMP5 RNF17 NOVA2 TMC3 SPACA3 MYADM GPC6 LCN10 ANKRD7 ALKAL2 CENPE NELL1 PAX1 HSD17B6 ZMAT4 IGFBP7 KCNU1 ODF1 NUF2 ZPLD1 TSTD2 DEPDC1 SMARCA2 SALL3 APOB GLIPR1L2 HTR1E RPS29 RUNX1T1 CASP5 CCDC152 SDHAF3 SLC7A14 NALF1 IFNB1 TMEM132B DAP3 KCNQ3 LRRK2 NGF QDPR CNGA1 FMN2 NPFFR2 TMEM150B PLBD1 TTC28 OTOL1 CDH4 TSEN15 PROS1 BIN1 GALNT9 RSPO4 DCBLD2 NLRP11 UBE2U TRAM1 PDE3A DOK5 FOXN3 TLE1 ZNF507 MAP2 TMTC1 KIFAP3 OBP2B FAR2 TRPC4 FSCB NUP35 SLC6A18 CLGN VIPR2 ESR1 NXPH1 GYPC KHDRBS3 ST8SIA2 RAB38 MCCC2 POM121L12 GOT2 CHST9 MROH9 HPSE DLL3 CBX4 TENM3 TCP11 FSHR NME1 LDAH PIP5K1A C2CD4C GPATCH8 OTOR ST6GALNAC5 ASIC2 RNF215 FRMD4A PKD1L2 FAM174A ALG10B NOCT RBL2 ZNF469 SMIM30 SEMA3D RIPPLY2 KATNAL1 ARL4A SYBU TTN ELMO1 C6orf58 GNAI1 UNC13A GLIS1 TAAR5 CAPNS2 TMEM135 RIPK2 CDC42BPB N4BP1 SLC7A9 CD70 PLCXD3 DSCAM DDI1 CPQ TPO L3MBTL4 MYO16 MKLN1 EFHB AGTR1 GPR155 CEP126 EIPR1 ATP8A2 ATP6V1F PKIA RIMBP2 PIGB CBLN4 LGR6 CCDC40 NQO1 CDC14C SPRR2E DCK ZC3H6 IRX4 NKX2-2 HCRTR2 CDH6 NPY SYT1 KLF6 EBF2 HSBP1 ITSN2 LCORL OR9Q1 CADM3 ERCC4 CACNA1C STAC UTP18 MLYCD RARB MRPS33 KIF14 SYN3 CCDC85A TCEA1 FRMD4B CDH2 EBPL TAFA1 POGK NAALADL2 BSN ZNF737 CCDC196 OTOGL ICE1 ZFYVE9 TLE4 CSMD1 DSC3 DIP2B PNPT1 TNKS CERS1 TCF24 PLXNA2 RUNDC3B GALNT2 ASCL1 GPR137B GRM7 ZSCAN18 TNFSF13B TM4SF19 DUSP10 DROSHA FANK1 BANK1 XCL1 CRMP1 MROH8 C16orf82 CYFIP1 IBTK CBFA2T3 ADAR CHRM2 MMUT KRTAP21-3 HECW2 SPACA7 MANEA CCL16 CACNG3 KCNMB2 TKT KCNV1 JPT1 POMP BTBD3 PXDNL NR4A3 IRX2 GBP2 SLC2A4RG EREG EEF2KMT TMPRSS15 KCNJ2 LRRTM1 CDH13 DHX34 MAPK15 DNAH9 BMPER FBP2 OTOF CERS4 ARID3B PCDH15 SCG2 CPNE3 IYD FRYL FBXL7 ZNHIT6 TSN SMOC2 KRT86 NOVA1 C16orf95 LRFN5 RBP2 CCDC88A LHFPL2 TBX15 DHRS9 SPNS2 SFTPD FA2H MAD2L1 TUBA3C PPP1R12A WDR33 GPHN ARAP2 GATA6 ATP6V1C2 FZD8 SEL1L SLITRK1 LRTM1 REV1 ARL5B ZCCHC8 PCBP3 KCNIP4 IRX1 SLC24A3 FAM204A IMMP2L CNTN4 CNOT10 RANBP9 OR7G2 BCAS1 PLOD2 CLPB LAMP3 KRTAP5-1 FBN3 YEATS4 GRAMD1A GCFC2 FRK SHISA9 TEX29 FNDC3A PPM1E SLC45A1 LVRN CHODL CASK LIG4 COL22A1 PTN NUP210L KCNH1 PRMT2IP NKAIN2 TRIL WDR72 CXCR4 TMEM132D PPP1R2B RAB28 RAB3IP TAS2R16 VPS41 AASDHPPT SPDYC CREB5 KLHL14 NTSR2 TTPA MYO10 LPL DUSP26 SNX16 ANKH PHACTR3 IRX3 RCOR3 SLCO4A1 IL6 LHX8 CLINT1 TEAD3 OR5K4 SERTM1 TAFA4 MRPS30 PLPPR1 SORCS1 ENDOD1 CDH8 SNAPC1 RAB2A ELFN1 DCHS2 MTHFS DYSF IGF1R SDR16C5 CYSLTR1 FAT3 XYLT1 CNTNAP5 ZNF32 BIRC3 TNK2 LRRC15 ARL13B RAPGEF2 RGS7 DESI2 EYA1 NUDT12 DMD FAM110B BDH1 KCNIP3 STH BCL6 COL14A1 JAM2 GTSF1L SPRY2 SPTY2D1 ZFPM2 HAO1 GRIK3 YTHDF3 TMEM132C ADARB2 KLF12 SRPK2 BRSK2 MB21D2 SDHC FTHL17 LINGO2 ITGA1 VAT1L MRPL48 CUBN SELENOH SUGCT OPRM1 ACO1 SLC15A4 KIF4B RP1 CHORDC1 CYP7B1 TNFSF18 ANGPT1 POLR2D ZFP42 ETNK1 DOK7 POU5F1B KLHL29 H1-7 ATP9B SCEL UBA6 UBAC1 PTPRD TPK1 APOL5 TFDP1 GDPD1 LTBP1 TAFA2
Column: ADVS-9999-e76710-s002.xlsx-Table_S5-Unnamed_14; ADVS-13-e76710-s001.xlsx-Table_S5-Unnamed_14

Genes (879): KHDRBS3 OR7G2 NR4A3 CDH9 TMC1 ST8SIA2 LRRN3 APOL5 SLC12A4 IL15 CYREN OPCML GLI3 PRMT6 CDH6 SLC24A3 MYO10 HSBP1 L3MBTL4 SFMBT2 NRG3 RBMS3 EBPL RPS29 NTSR2 CEP126 RAB2A LIG4 CNTN4 MYT1L RPRD2 HSD17B6 ARID3B NPHS1 ATXN2L SH3RF3 DCHS2 RAB3IP MROH9 LGR6 NGF TMC3 RBFOX1 PAX1 SLCO5A1 RUNX1T1 PNPT1 SMARCA2 ANKH DDX18 POT1 RFC2 TAFA4 PARP8 HSP90AA1 OTOL1 PCBP3 GRM7 CHGB GALR1 NQO1 C6orf58 MRGBP SPAG6 BCL6 NOVA1 RAP1GAP2 SLC7A5 GRAMD1A PRKD1 TENM2 DMD TTPA SDR16C5 HAAO PFKP KRTAP21-3 SPRY2 FGF14 TFDP1 SGCD MYO16 FAM204A PPM1E DCLRE1A RAP2B ZC3H6 PAIP2 GNG4 SOX7 TFG STH TSN GLIPR1L2 NLGN4X TEAD3 PTPRT TAT LDAH KRTAP19-8 DLL3 NTM RIPPLY2 CYP7B1 NDNF IRX6 STARD4 NOP10 CACNG3 LRRIQ1 HS3ST1 IRX2 FBXO15 CDK17 QKI CCSER2 FA2H MIOS FZD1 KCNH8 MRPS33 GJB7 BRSK2 PXDNL FRYL TAFA1 ANKRD30BL FSHR STAT3 PLPP3 PRL CYSLTR1 FAM110B TNFSF4 SLC6A18 CA1 H1-7 SNTG1 GPAM ZCCHC8 TFAP2C TMEM132B ARX TPK1 CDC42BPB SNTG2 SEMA3D OTOF TLE1 MKRN2OS CNBD1 CLPB CDK14 KCNK9 CHST9 OR8H2 BLTP1 FBXL7 SNAPC1 POM121L12 ETNK1 TAS2R16 RALYL HS3ST2 GRK4 CLNK IGFBP7 PITX2 TFAP2D EVI5 TNK2 CIMIP1 PIP5K1A CRMP1 CXCR4 ADCY1 ZSCAN18 TRAM1 CAMTA1 PTPRN2 NUP210L DOK5 CD300LB ZNF507 ZBTB18 PRDM9 GPHN OR2T6 CDH10 SECTM1 HTR1F CLN5 MEF2A CRISPLD1 KRTAP21-1 KIF16B MMP17 MRPS30 OR2L3 STXBP6 PDE3A OLA1 ZNHIT6 LHFPL2 CASK RFLNA GABRA5 SPOCK1 FAM174A SDHAF3 TOX IL6 N4BP1 BCHE SYT4 BSN LCOR RANBP17 RPS6KA2 VAV3 TRDN CPNE8 AGTR1 DSC3 LCORL OR4D9 RSPO4 JPT1 CPNE3 KCNIP3 CHRNA5 TMEM150B ACO1 CNTN5 CENPE LPL PPP1R2B PIEZO2 DCAF4L2 SLITRK1 RUNDC3B IBTK DHX34 PRMT2IP PRRX1 SPTY2D1 TMEM114 CCL16 VAT1L KCNQ3 RNF215 SOX9 CST7 MLYCD NUP35 SLC7A14 QDPR CADM3 CACNG8 C16orf82 NOCT NKX2-2 RORA CAMK4 TMEM33 ZNF737 BANK1 SPDYC PNPLA7 TSEN15 FRMD4A MKLN1 ODF1 ANKS1B GALC SPATA16 NUF2 LRATD2 GRM5 ANGPT1 DPP6 TLE4 PCSK2 JAKMIP1 DUSP26 DHFR2 CYFIP1 SYBU YEATS4 CAPNS2 ZNF716 ASH2L GPC5 CREB5 PLPPR4 SHISA9 SOX11 TMC5 SDHC PLPPR1 CHORDC1 TECRL FBP2 SPACA7 C16orf46 PHACTR4 DCC HAO1 CDC14C BCAS1 KIF26A HBQ1 HLX SULF1 KCNJ2 INTU TTC28 MB21D2 CCDC152 DPP10 JAKMIP3 TUBGCP2 NELL1 SWI5 SNED1 ZNF469 ADAMTS9 ZSWIM5 DYRK2 KCNF1 DCBLD2 TMEM132C SNX16 CCDC196 TRPM3 SCEL RAPGEF2 FOXF2 STK31 PTN MDGA2 FAT3 SETBP1 KIZ PIGB ZNF521 ITGB2 HACE1 BMPER COL8A1 BCKDHA TKT KRT86 CCDC40 SOST DAP3 MIS18A PDE4B RNF112 ZNF536 SYN2 MAP2K6 GABRG3 FZD8 MROH8 REV1 RSPO2 KCNIP4 ZNF385D SEL1L LRRC4C ZC2HC1A TMPRSS15 SLC28A3 FAM117B TMEM182 SORCS3 ZCCHC14 HPSE SPATA31D1 SPACA3 SGCG ETS1 IRAK1BP1 GRIK3 OPRM1 PLOD2 CHD1L SFTPD FRG1 LRRC15 SPNS2 DOLPP1 RHPN2 ANO5 TSTD2 TMTC1 COL23A1 CCDC85A TRIM42 SALL1 CBFA2T3 MYADM TCP11 KIFAP3 PCDH10 SIGLEC9 GRAMD1B PKIA AKAIN1 CNTN6 SLCO4A1 LRTM1 NR5A2 ZMAT4 OR11H4 FTHL17 ALKAL2 DUSP10 LIF NPFFR2 ARHGEF16 FAT1 YTHDF3 ZC3H8 PROS1 CD36 SLIT2 MAP1LC3C RBL2 GBA3 NEGR1 MAP2 RANBP9 BRINP1 GABRG1 SYNDIG1 BACH2 DROSHA ZMYND8 MTFR1 ELMO1 GRSF1 GRIK1 CCDC88A STMN2 TMPRSS11F OTOR AUTS2 DIP2B GABRB1 OBP2B CHODL RTP3 CDH11 KCTD3 CNGA1 DESI2 TMEM135 DYSF KIRREL3 CLCA1 NUDT12 CYTIP FAR2 DHRS9 NPY FSTL5 TEX29 NFATC1 POLR2D PXDN GPR155 NDFIP2 ANKRD30A OSGIN1 SMOC2 GATA6 CACNA1C TRPS1 GABRA2 TBX22 GTF2B PDE1C CNTNAP5 CLK4 DHRS12 CNTNAP2 KATNAL1 LIPI CASP5 KITLG ABLIM2 LINGO2 PBX1 EYA1 ZWINT SALL3 DEPDC1 MAP1B MAPK15 IFNB1 PLXNA4 PLXDC2 TPBG POU3F2 RIPK2 NCAM1 POMP CLSTN2 DTHD1 RELN ENPP2 MT1A GCFC2 TXNRD2 LRRK2 ADAMTS3 TUSC3 RGS6 PLCXD3 PTPRD ROBO2 SLC39A10 DCLK2 COL22A1 CYP2R1 ZFHX4 CBX4 WDR33 HECW2 MC5R RGMB RIMBP2 FSCB NLRP11 ITGA1 LHX8 TRIL ASIC2 ADGRL3 STAC KLF6 GPR137B MYRIP FAM110C ZNF518A PPP1R12A PCDH15 ZPLD1 TNFSF18 CD70 IMMP2L OTOGL CSMD1 OR10G7 NMD3 CYBRD1 COXFA4 ZFPM2 NKAIN2 BIRC3 XKR3 HTR1B VPS41 FHIT FANK1 EIPR1 NOM1 UBE2U MBL2 RCOR3 NXPH1 WDR72 ADAMTS16 ISLR2 ZNF254 RGS7 GBP2 RFX7 TTN VIPR2 MMUT CHRM3 TAFA2 CFAP410 C8orf34 HS3ST4 DOK7 ACOX1 IVNS1ABP DNAJB6 PRKAG2 GALNT9 GALNT17 FAM151B SPRR2E PRR16 ST6GALNAC5 SLC15A4 DNAH5 IRX1 ARMH4 FMN2 APOB TBX15 COL14A1 NEFH RBP2 DGKB TACC1 CACNA1A CYTH1 NOVA2 PLBD1 C12orf42 JCAD PIK3C2G CD1B ATOH1 PDCD6IP SYT1 MRPL48 LDB2 MAF EREG FAM135B OR9K2 ZNF835 MMP16 DLG2 PREX2 LRATD1 POU5F1B GPIHBP1 PPFIA1 ZNF212 CXXC4 ATP8A2 CUBN CSMD3 KCTD8 EEF2KMT OR9Q1 F2RL1 OR5K4 DTWD2 CLINT1 KIF14 TMEM108 GDPD1 LAMP3 SLC2A4RG ZNF32 RNF17 NME1 EBF2 CHRM2 UNC5D ARAP2 KLF12 SPMAP1 INSM1 MARCHF11 EPHB3 ITSN2 FRK BDH1 DNER KCNH1 KCNJ6 RP1 IRX3 CALN1 TM4SF19 SORCS1 BNC2 MCCC2 ADARB2 PKD1L2 IGF1R KRTAP5-1 CDH13 IRX4 POGK LRRC3B REG3G SNX19 GLIS1 MAD2L1 KCNU1 CERS1 TTC34 MC2R CD86 LRFN5 C2CD4C FSCN2 TMEM132D GLT1D1 GXYLT1 CLGN DCK ARL5B TUBA3C EGFL7 KLHL29 CFAP46 SUGCT LVRN TAAR5 CTNNA2 ATP6V1C2 HCN1 NEDD1 GPATCH8 SLC25A3 CNOT10 RAB38 B3GAT2 TNFSF13B EFHB GPC6 PDZRN3 FBN3 GTSF1L FNDC3A ZFP42 TNKS SLC7A9 HMGCS2 HNF4G KEAP1 TCF24 NAALADL2 AEBP1 ELFN1 TENM3 SLC45A1 FTCDNL1 SFPQ UBAC1 CDH2 ZNF169 GPR141 PLXNA2 EYA2 LRRTM1 SCG2 ZIC1 CDH8 JAM2 SEMA3A CALR3 PHACTR3 ERCC4 GRIP1 ABHD16A KCNMB2 POU4F1 NAPG UBA6 MARS2 DNAH9 CCDC54 NALF1 PEX19 SELENOH KCNV1 DPP4 GOT2 FRMD4B CCDC42 SPOCK3 CGGBP1 DSCAM ZBTB40 HTR1E SLC6A15 DLGAP3 CBLN4 IYD KLHDC7A KLHL14 PRKN SERTM1 ODF2L ASCL1 CDH4 RAB28 CLXN XYLT1 SMIM30 CDH12 OLFM1 FOXN3 TBC1D22A DDI1 TTC5 DOK6 CEP112 ANKRD55 AASDHPPT APAF1 SNRPE GNAI1 C16orf95 MTHFS MFSD1 UNC13A M1AP ENDOD1 GBE1 LCN10 TCEA1 GYPC AOAH TPO CAV2 HCRTR2 ADAR C19orf38 XCL1 TRPC4 LTBP1 TRPA1 ATP9B KCNS3 ANKRD7 TMEM150C ARL13B TMX3 EBF1 LAMP5 EIF2B5 MSRB1 SDR42E1 UTP18 ZFYVE9 CERS4 RIT2 BTBD3 GFRA4 KIF4B BPNT2 MFSD12 MTX3 TARS1 UPF1 CPXM1 ATP6V1F ARL4A RXFP1 ACTRT2 SMIM29 SRPK2 GARIN6 XKR4 KHDRBS2 KIT KLF8 BIN1 ICE1 MANEA SYN3 ESR1 SOX1 CARD18 RFC3 FBXO4 ALG10B GALNT2 RARB CAVIN4 CPQ HMCN1 ELOVL5 IZUMO3 EYA4
Column: ADVS-9999-e76710-s002.xlsx-Table_S5-Unnamed_15; ADVS-13-e76710-s001.xlsx-Table_S5-Unnamed_15

Paper: PMC13430930
